Paper: PMC9297641 (part 6 of 92)
Source: Rummagene, which extracts columns of genes from supplementary tables. Genes are given as human symbols even where the study used another organism, and not in the table's order.

Column: 12920_2022_1306_MOESM3_ESM.xlsx-GO_gene_sets_used_in_the_GSEA-Unnamed_41
Caption: Additional file 3. GO and KEGG gene sets used in the GSEA
Genes (2392): ITGA3, SIX3, ARL2, SUDS3, COL4A3, TMEM64, SFXN4, LMOD3, NDN, MARK2, CYP11B2, PPM1B, VIPR1, LAMB2, SH2D1A, SOAT2, STYXL1, SLC35A1, PLEKHG4, ENTPD4, PDE6D, FUS, MEN1, SULT1A2, GSTM2, AGER, IL21, UBE2L3, CR2, SNAP25, NRK, D2HGDH, MACF1, MKKS, TFDP1, STAT4, CD44, PPP2R5B, OXA1L, ZZZ3, SRY, CNOT2, LRRC8C, FOXC1, CITED2, RDX, DGCR8, THBD, AQP10, ATF6, SLC25A4, GDF1, RHOG, LRRC32, ERBB3, G6PD, AURKB, ALG13, ZMYND10, TRIM71, LYN, SEMA3C, ANK1, TRPV4, PTPRS, SFTPC, AKAP8L, DGKZ, NDUFA12, PSMA8, RELB, IL12A, CBLB, IRF7, DTWD1, EFNA1, CEP76, S100A11, HSPBAP1, PEX16, CD200, MAP3K11, MORC2, HLA-DRB1, MAP2K2, ESRRB, PAF1, TRAF3, CHRNG, GDPD4, SYT15, PARN, WDR7, TMEM123, DGKQ, NPY2R, CTLA4, PEX3, RAD21, NEFH, BTC, NEDD4, ARHGEF9, PRLR, SESN2, PRMT2, HYI, CD74, NEFM, MCL1, CFLAR, OXSR1, CPSF1, CA9, GJB3, PIWIL4, SLC6A8, RBBP4, IL7R, SIRT4, STK11, TNFSF12, NTRK2, VPS18, SLC22A13, TTC8, CHD7, ZNF207, DNAAF11, LPIN1, METTL1, PDE6A, SOX10, CNOT8, TCF4, CNOT6, RDH10, EEF1A2, XRCC1, MSH2, VPS37B, SQSTM1, NGLY1, MAP3K1, STAC3, TCP1, NDUFC1, ELK3, RDH11, UTRN, NEK10, MAX, SPTB, FBL, COL12A1, SCN7A, AGPS, SEMA3E, ARHGDIA, FLCN, VTI1A, HMBS, GATAD2B, LTBP4, BCL2L2, RPA1, EP300, CIB1, GALC, TBC1D20, IFIT5, ATP6V0E1, FNBP1L, RAB4A, LIG4, PDGFRL, NAP1L2, PPP4R1, SEMA4C, SMO, KIF21B, HSPA2, OR5M3, MYOG, SLC37A1, LCK, LMO2, NDFIP1, UGCG, EPHB2, CSNK2B, IGSF11, SLC2A3, DONSON, GPAM, YTHDF1, FOXK1, REST, CYFIP2, MTHFD2L, CTSD, COL11A1, COL6A3, SLMAP, RELA, DYM, EEF1D, NR2F2, ACTL6A, VRK1, TNFRSF1A, DHX34, TTC12, JAK2, KIAA0586, BSCL2, MRPS11, NDUFC2, NLGN3, RELN, ADI1, DRD4, CYP4A11, VPS41, ARF4, RASA1, COMMD7, RAP1A, SIM1, USP7, MYO9A, HOXA2, FH, BLOC1S1, NUP37, ATF2, EED, TMEM107, SH3RF2, KRTAP19-6, SLC25A1, GLI3, FOLR2, CLEC4G, FAH, HRH2, IQSEC2, CCL19, ATF5, BLOC1S2, LMNB2, GP1BB, SH3GL3, NRIP1, TFE3, CLIC5, ARNT, PAK3, LRPAP1, USP47, DNAJA1, USP9X, MIF, IL6, CREBL2, SLC24A4, MTIF2, PTAFR, G6PC1, LHX6, SYNPO2, NOMO3, SLC9A1, GNAQ, MYB, CXCL10, GOLGA2, MYD88, TRPC5, SLC24A2, CD244, VDR, RPS6KA3, WDR73, SFRP2, AIFM1, PBX1, PACS1, CRHR1, SLC25A12, FGR, GTF2F1, ASXL1, DRC4, FANCD2, KCNJ13, MRPL50, FOXC2, GSC, CNN1, DKKL1, ABCC2, COL9A1, COL1A1, GPR37, EMP1, NID1, S100A8, PNPLA1, PINK1, KLF15, GUCY2F, ETHE1, KREMEN1, TTR, AK1, KRT9, PSME4, MFN2, TCF7, DPPA3, C1QBP, TERT, TGM1, TUFM, ZNF268, LIPK, SAMD9, C5, MAGEA3, CD300A, HSPA5, HPS6, GPR35, FHL2, GTF2IRD1, SCRIB, COL19A1, CDKN1C, FOXF1, PSMC5, ATXN3, EXOSC5, F5, FGF9, KCNK5, KIF3C, TRPM6, KCNAB1, SPHK1, PRPF39, SMAD6, CAV2, RPL13, CPT2, SOX6, PPP1R13B, PCOLCE2, RNPEPL1, PRMT1, RFC3, ARCN1, ARL2BP, PEX13, ITGA7, PRPF38A, ITCH, PTN, TBC1D24, AQP1, SV2A, PAX1, KIF3B, COL10A1, INSL3, TMTC3, GHSR, CEP164, CTCF, AQP2, ELOVL2, GBA1, IL12RB1, HIRA, HCRTR2, IDH1, ADM, PRPS1, SKI, PKD1, TACR1, TBC1D5, PEX26, DRC2, GNAT2, RAB3C, EVC, CSNK2A2, PTEN, CTRC, CRHBP, B2M, EREG, TRAF6, CD9, RHOT1, CDK4, KCNAB2, LIMS2, PLCB3, PRICKLE1, FADD, RPS6KC1, TAF7, TTBK2, UBIAD1, FKBP4, KCNK3, FLI1, SOCS5, RASGRP4, CTSL, IL4R, ARSB, ESPL1, ERAL1, KCTD13, SLC22A4, UBQLN2, BAK1, POLR3H, CLCN2, CDKL5, C19orf12, IL1B, E2F3, ING2, PHKA1, MAFG, FZD7, ELN, TFIP11, ACSL5, STAT3, TSC2, SYN2, RPL35, OGT, PCNA, EIF2AK4, ARHGEF6, CHRNB1, PSMC2, SCFD1, SFTPB, BMPR2, CNGB1, RAP1B, RPS7, TMEM39A, PRDX2, DES, CHD3, ATP11B, CORO1A, SLC13A5, PTCH2, FKBP10, PEX19, IGSF1, DDX11, DDT, GP1BA, ENPP7, TTL, CYP21A2, CRB2, PTPN11, ADCY6, CD81, CD40, LAMA3, FDFT1, DLX2, TSC1, COX4I2, CYBB, SDHC, P2RX2, SLC8A1, RGMA, FABP5, WNT7B, NUMB, ZBTB16, F2RL1, PIGY, PTX3, MAP2K7, PGM2, OTUD6B, GFPT1, MVK, AMIGO1, CASP8, GRN, TTLL3, KYNU, GNAS, PCDH17, ATG9B, TAOK2, XRCC2, ALG2, HOXB1, MYH6, ABCG8, DNM2, GABRA2, PSMB5, EDA, LMNA, EIF2B5, FBLN1, GPX4, MMP14, CSK, ZNF580, OR8H1, ADORA2A, RWDD3, ALDH18A1, PABIR1, LAYN, ITGB3, SLC30A4, FAM50B, DCT, RTN4, CHD8, SPAST, DUSP22, TBX3, LY96, BRAF, SP1, SLC25A10, RBBP6, KLF1, SPPL3, RPL23A, ANTXR2, ADCY9, KCNN3, HDC, WDR19, CROCC, PLXND1, SULT1A4, KSR1, FIS1, LIX1, SRP54, TAF10, TGFB1, LOXL3, SLC1A2, KCNB1, FGD3, THAP7, ZDHHC21, LRBA, CASP2, VPS33A, RPL31, CLEC7A, AHCY, CREB1, LILRB1, ITPR2, APP, GAP43, PTPN22, SPI1, CCL3L3, GOSR1, PEX6, RBMS2, EAF1, GZMB, GOLPH3L, SEMG1, BMP2, ARL8A, RBMX, CRADD, FBXO5, PPP1R3D, WFDC5, GSN, ZC3H12A, FCGR2B, BUB1, CRKL, ALOXE3, SLC5A6, RAB1A, UBQLN1, DHX15, GALT, PDGFRB, MAN1B1, SLC38A2, CD19, FBXO38, MRPL36, SCP2, RPS3, ARK2C, DMPK, VPS13B, RER1, MPZ, RAB5B, APCDD1, UBE2D2, NUP98, IL2RA, JMY, COL1A2, ACAT1, DLX1, GTF2F2, HMGB1, GABRE, GTF2B, GDF7, ROCK2, PDE4D, CHRNA9, MAPK3, PARD6A, PIK3R5, RIPK4, BLK, MTX2, ADRB2, HYCC1, RUNX2, APOC2, MRPS17, CSF1R, MAPRE2, SMAD1, TAOK1, ITGAL, B3GNT6, OIP5, TINAG, SMARCD1, PHF14, MINK1, OR9A2, PSMB9, FGF21, GRIN2B, DYNC1LI2, CNOT1, IGFBP4, WAS, GPX1, SCN5A, RAD23A, ST8SIA1, EPAS1, TMED6, TGIF1, KCNJ5, LGALS1, DLL1, FGF13, LMX1B, RET, CFI, BCL2, C1GALT1, ADRA2C, PPFIA1, FADS1, P2RY12, CDC42, DPP4, ABHD5, SLCO2A1, NFYA, CAPZA2, PECR, ENPP1, BACH2, SOX15, HMOX1, ANTXR1, PYCARD, SLC1A4, ABCD1, IFNA14, POLR3A, CDH2, PER2, POU2F2, EDN2, RPS27, RAN, DHCR7, FAM8A1, AP4M1, AQP9, STXBP1, GRIA2, MSX2, UCP3, CLDN4, MASP1, SHANK3, CNGA2, SET, OPRM1, ACOT11, TRAPPC1, WNT9A, SRGN, NR1H4, SHC1, SGSH, TNXB, RIF1, CLK3, EIF4E, PIK3CD, POLG2, GNA11, CYP2C8, FFAR1, UBE3B, POLG, NLRP3, ZC3H8, UBQLN4, GRIN1, ARHGEF2, AFAP1L2, MT1X, GRIK2, MYF6, TSPYL6, PPP1CB, DVL1, AIP, APOL2, NMT1, NNT, CACNG8, RFC2, PSMB8, UNC119, CCR4, SREBF2, AP4S1, TPT1, CDH1, SETD3, JTB, CANT1, ARG1, SPTBN1, GABARAP, KCNQ1, KCNJ2, PSEN2, GCLC, RYR1, EPHA4, DISP1, PCSK9, RAB27B, GDNF, RTN4RL1, RAB8A, PKP2, ELOVL4, UBTF, ANXA1, PRPF31, SULF1, RPL17, HBEGF, ATP6AP2, B3GAT1, PPP2R1A, ACOT7, CHEK1, ABCB6, TAF9, PCYT2, SNX10, CALM2, DCTN1, ATN1, HRAS, HOXA5, SCO1, MYO7A, FAF1, IL26, PIK3R2, P2RX1, AVPR1A, BBS9, B4GALT1, MRPS7, ZBTB1, FGFR3, SLC7A7, DEAF1, RIOK3, ITGB4, SLC28A1, LAMA2, OVOL2, SPRED3, FBXW7, CMKLR1, RAB27A, FZD5, MAPK8IP2, LGMN, BMP1, CALM3, PDHA1, CNNM4, MTR, APOA1, BMP6, SMN2, RIPK1, CXCL11, CYP1A1, UCN, RTKN, SIPA1L1, IKBKB, NSUN4, CSHL1, RPA2, ASCL1, ACTL6B, SPTAN1, NF2, APOBEC3A, IL10, XRRA1, SMARCA4, ATP1A3, SNRPN, ATP2A3, HMGCS1, RC3H1, HPR, TOR1A, WNK3, SNX8, HADHB, RRAGD, PMM2, AK5, QDPR, BTN3A1, ARHGAP25, RPSA, CEP135, SLC11A2, STAC2, PRRT1, TSPO, IRF6, ZNF304, YY1, NT5C, BRF1, CHEK2, HDGF, VCP, ZMPSTE24, FKRP, RAB3GAP1, IAPP, CALM1, MCM7, PPP3R1, CYP8B1, DDX20, TUBB, SLC16A2, PMAIP1, GTPBP4, IFNG, SRF, TPP1, CDT1, ARL6IP6, RBBP8, PERP, MST1, CHAC1, EDNRB, MAPK14, BRD7, CHRNA4, SCNN1A, PHYH, NPHP3, COQ2, RPS27L, DPM3, NFIA, ATRX, LRIG1, PPP1R10, SLC25A5, PPM1D, ADH1B, WAC, ZSWIM6, BMPR1A, LRP6, ACSL4, MYCBP2, MLLT6, IL1R2, SRI, DNAL1, GMPPB, PDPR, GAA, TSPYL1, FUCA1, INSIG1, PLK3, THEM4, FKBP1A, POLR2L, CSTB, THAP1, SFTPD, POLH, SMARCE1, TBK1, HLA-DPB1, NKX3-1, ATP10B, DNAJC18, USP44, NDUFS1, SORD, PLA2G10, FBXO21, GATA1, EPHA6, PF4V1, DARS2, HOXA1, PCDH19, LEP, TP53BP2, ADD3, PNKP, KPNB1, RBPJ, GPR21, PHGDH, MIER1, PRCC, GTF2I, NUCB1, ITGB1BP1, SYCP3, HDAC9, CDAN1, UBR1, UBE2A, PKD2, GAD1, CCL25, ADD2, DHX9, POMZP3, FBLN5, HELLS, CS, HLA-E, AMT, CAMLG, C4A, CASP5, AP3B1, IMPACT, SOS2, ADD1, ITIH4, KIFC1, LCN12, ADAM17, BAP1, THBS1, SLC19A2, NOM1, RGS4, NSDHL, GATA5, CAMTA1, S100A10, RFT1, IQCB1, SLC4A5, PITPNA, PRPS2, MAP2, IFT54, LHX1, TTF2, PPARA, STC1, ITPKB, BAX, BAD, ITGB2, GRHPR, USP2, AMBP, IFT172, ST3GAL3, ADAMTS10, GSK3A, ADAR, ADH5, SPP1, RPS19, BIN3, SMARCAL1, TGFB3, SDCCAG8, MRPL4, ARF1, LMTK3, KRTAP10-9, AMHR2, GAS2L2, KIAA1586, MYO1C, DUSP1, DKC1, RAD51, COG2, HLA-DRA, TNIK, SETBP1, CSF2RA, GATA4, NCF4, YTHDC2, IRAK4, CAV1, PASK, CD1C, DNMT3B, HECW2, CDH23, CRYGA, TAF1L, SRFBP1, HEXB, GABRG2, PTPN6, OTOP1, TM7SF2, CITED4, RPL5, CFAP418, RYR2, IL1R1, HLA-DQA1, PPP1R3A, DMD, SYK, TCF3, SURF4, TRAIP, RPS27A, VDAC3, IGHMBP2, ALKBH4, EXOC7, TNKS, GPC4, NOTCH1, CASP1, ECM1, AGRN, YAP1, FUT8, FANCB, USP28, PLA2G4E, CLCF1, KCNIP3, VPS13A, DNAJC6, BBS12, B3GALT2, GLMN, DHX36, PRX, COL17A1, CRK, SUMF1, CLTC, CYFIP1, TBC1D7, CHUK, FSD1, RHOA, RASA3, DNM1L, DRD3, USH2A, KCNJ9, TBX20, EXOSC10, AHDC1, POLR2F, TMEM38A, FBXO22, SLC29A3, AFG3L2, MDM2, KLHL22, APOBEC3D, FAM3D, MAPK8IP3, CLIC2, LDB3, BTRC, NFKBIA, POFUT2, FBXW11, YWHAE, SEC24A, SLC6A18, MARS2, TWIST2, OBSL1, FOXM1, CHRNA7, OTUD3, NRL, NUP188, NFAM1, CD3E, PHOSPHO1, EGR2, PSAP, EIF2AK1, CREBBP, ABCG5, BAIAP3, ERCC2, ASPH, KIF25, COG3, GRAMD1C, UPRT, EHD3, SGTA, PDSS2, RCC1, ZDHHC2, ZBTB20, COG4, POLR3B, CLCN3, ACSBG2, CACNA1H, ABCC6, HERC2, FOXJ1, EHMT1, ATP2B1, PRKCA, FYN, PHF19, SORT1, MCCC1, UBE2Q1, ATP1B2, FZD9, SERPINE1, PRKAR1A, GAPDH, TRRAP, GTF3C4, NR1D2, SLC38A5, DRD5, UFC1, SLPI, PANK2, TNF, CORO1C, OPTN, KLRC4, KRTAP5-9, NDUFS3, TGFBR3, THOC2, SEMA5A, ASH1L, ARHGEF7, UMOD, RERE, NRG1, CTSG, DCP1A, TUBA3D, IFNA8, PRTN3, EPS15L1, FGD2, DUSP5, CLYBL, RREB1, SOS1, ATP2A2, FZD2, SLC26A2, STRN4, CAV3, MATR3, PSTPIP1, PARP1, MAPK9, KEL, TBL1XR1, NUCLEOLIN, PPP3CA, FASN, FDX1, SMAD5, MVP, GALM, CD55, GP9, PDE9A, EDN1, NDUFS2, MAPT, CLIC6, DNASE1L1, SLC18A1, FANCC, HLCS, ACTG2, SDHD, CNNM2, RAB11A, NDUFB7, CDC6, SLC17A5, PAIP2, NTRK3, GFI1, JAK1, SMG6, MAP3K7, MEF2C, PPARD, VPS52, CBL, FLII, ADIPOR2, CPEB4, CPT1A, SCNN1G, PSMA2, RPS23, POMC, MFN1, CLN3, BIRC3, HMGA2, PF4, TRIP4, GTSE1, HBG2, DDX6, EGLN2, SLC1A3, POLR2J, RAD50, ENO3, KIF5B, CLASP2, MCM8, NOS1, FBN2, SNTA1, UBE3A, IMMP1L, PSMD1, RABGAP1, NEK2, PDHX, SDHA, CCDC28B, STAT5B, ENO1, SYP, HOXD4, CBR1, PARK7, SCARB1, PHPT1, RPS20, CTSK, DPH1, RSPO2, RSAD2, SH3BP2, IRF2, TLR3, DEFA3, KLHL12, ATP6V1B2, CRELD1, COX7B, CD68, KIF11, USP37, POU3F4, GNGT2, F2R, SLC22A17, TPM1, CNR1, DKK3, PLXNB2, BCL2L12, IFI35, TAF11, GSTP1, XYLT2, HESX1, IL27RA, SCNN1B, RAPGEF1, TAF3, PDCD10, ITPKC, TGFBR1, MGST2, ALG12, GRIN3B, NELL1, PGLYRP3, TMSB4X, EPB41L1, MTDH, EGFR, CD248, EBF3, KCNJ1, LMOD1, GAL, SPARC, IRF4, HTRA2, EXOSC8, NPHP4, TAX1BP3, COL11A2, ABCA3, RTF1, WARS2, CCR6, SERPINE2, TNFSF18, PEA15, FABP1, ARAF, TSEN2, NUP62, FBXL7, UCHL5, FBXO6, LLGL1, NUP153, DBR1, WDFY3, DDX3X, RARRES2, CYBA, PSEN1, UPB1, HYLS1, CCL5, ATP2A1, ERBB4, SOD1, INPPL1, KCNJ10, CHD1, PML, MYL2, SPTA1, ACTG1, CD300LF, CYP26C1, PSMB7, MAOB, CCL21, LRRK2, PLOD1, ERCC5, YY1AP1, E4F1, TF, SERPINA1, CHMP4A, RNF166, VHL, PAK2, MTRF1L, APC, CCT3, WNT3, ATP1B3, NIPBL, POLR2D, NF1, B3GALNT1, RPL35A, STAG3, OPRK1, CBX2, RPL29, NSUN2, GNAL, MAOA, SLC38A1, PYHIN1, CCR2, TRAF3IP2, KLHL14, CEP57, NPLOC4, IL2RB, PDHB, ABCD4, CHAF1B, EPS8, CSRP1, PHB2, SATB2, CNGA3, GRIK5, MTF2, ERCC4, ERN1, KIFAP3, HYAL4, ALOX15, CD86, PRAME, PLK4, CYP1A2, AHSG, CAT, FXYD5, GNE, IDH2, C1orf210, TK2, BUB1B, POLR2A, HSPA1B, BDNF, ERLIN2, ATM, GNMT, PLA2G2D, HECTD3, DDB2, FGFR4, ELOVL1, P2RX3, LIPT1, FANCG, PHB1, HBB, ANG, SLC2A4, PRPF19, NUDT16, WDR5B, RNF8, MANBA, FBXO7, SLC25A22, PGAM4, KRAS, ZNF335, MAK, TRPM4, NPR2, SPTBN2, AIF1, HES5, UBE2N, CCL23, GALNT8, EVPL, PEX10, KLRC1, OPA1, COLQ, GMFB, CARD11, MC1R, EMD, LACTB, SON, FASLG, RAC3, IL33R, FGB, EZH2, FXN, XRCC3, B3GAT3, SOD2, CRY2, NIN, AQP7, ANXA4, IFRD1, EIF4G1, ADK, HDAC2, MIA3, DNAH7, HLA-DPA1, GIT1, AP4E1, PHOX2B, RBM8A, CTNNB1, RPS11, PPIB, FBN1, SERPINB9, ANPEP, INSR, KIF3A, BCOR, CSTA, ADCYAP1, TAF5, FBXO28, INPP5E, PIGT, FKBP1B, CHST13, CLCN7, CYP26A1, MAPRE1, SRC, PCSK7, TREM2, IFNAR1, DDHD2, SYNJ1, BCL10, CLIC4, FUNDC2, HTR7, STAC, COLEC11, ST3GAL2, OMG, EXOC2, C1GALT1C1, BRPF1, JUP, HIP1R, ADCY8, OAZ1, DTX3L, CCDC47, CD46, CTPS2, OR4C16, VPS37A, HMGCS2, NKX2-3, POMGNT1, RRAS2, DNAI1, IGF2R, CYLD, TBL2, OSBPL8, SLC25A13, TWIST1, CXXC1, MLC1, KIF7, CCDC8, RAC1, IGF1, KCTD1, P2RX7, BIRC2, CENPF, HIF1A, C9orf72, LYPLA2, IFT140, GLA, ZFAND6, TRIM25, KCNS1, KCNA6, PURA, IKBKG, CHAT, NBN, ACVR1, CR1, LIPA, SLC17A7, HSF1, PSMB3, BCL11B, RNF31, ARF6, DGKA, MMP19, MAGOH, BRIP1, NCBP2, DHFR, L2HGDH, GFM1, PTK2B, DISC1, ATP6V0A2, METTL2B, AVIL, DLG2, SIPA1L3, SLC3A2, JAK3, ASAH1, TOPBP1, SMAD4, TNRC6A, MYO1E, POLE, OFD1, CLDN18, EGF, FLNA, HOXD13, AHCTF1, KCNK1, MBNL1, MAFB, CTNNA1, WT1, HTR2A, ADAM9, NIPA1, LDB2, DHCR24, TNFSF4, GALNT9, PTGS2, ATP6AP1, PLCB1, PARD3, FRAS1, PITX2, KIT, MSH3, CDK5RAP2, TCOF1, ZC3H3, NCOA7, HK1, HS2ST1, ARMC8, ANLN, ASMT, RAB31, MPV17, TIA1, PIGA, VPS4A, TIAM1, KCNMB4, SAMD9L, CSNK2A1, ATP2B4, TNNI2, CD28, CHRNA3, SAP30, HSD17B3, PAQR3, IRS1, SNCA, CLPTM1, CKS2, USP27X, CDKN1B, HCLS1, AP3D1, HTR2C, SPTLC2, LAMA1, PTPN2, MRPS18C, SPRED1, TXNL4A, GLB1, UBE2T, DEGS1, SMAD3, POLL, ARHGDIB, PPP3CB, LRP5, MSR1, TAF1, FOXRED1, SOAT1, HDAC4, ITGA6, DNPEP, POLR2C, ELP4, MDN1, OR6Q1, TP53BP1, ESAM, RARA, GAS6, DUSP19, PRKAR2B, PIGV, ELAVL4, BECN1, VANGL2, P2RY11, DCXR, KCNJ8, FCN2, NPHS2, ROCK1, NEK4, PENK, TNNI3, CLTCL1, ATP6V0C, PRPS1L1, PLA2G6, DUS1L, SACS, BTK, LRP1, TEC, ADNP, EFNB1, CLCNKB, RPS10, ICAM1, OCRL, MAGEL2, RACGAP1, DSEL, USP33, COL9A3, TRPC1, TDRD6, CXCL12, RAD51C, TMEM67, SIN3A, PPBP, RANBP2, E2F4, ANXA11, SCRT2, WNT5B, HOXC10, EOMES, ATXN2, E2F1, CC2D1A, FUNDC1, EPB41L4B, TMEM33, ARMC5, FANCM, BTG2, MTPN, LCE5A, GDF5, UNC45A, KCNG2, GPR15LG, ADRA2B, MLYCD, HADHA, RPL26, PLCB2, CHN2, AKAP13, ODC1, MUC1, LHX4, MYH11, DAG1, TICAM1, TSPAN4, CPT1C, SLAMF8, MUC20, MRPL37, PIP5K1C, DDX42, KCNN4, OR5T3, PIGK, TBC1D10A, GATA3, HSBP1, SCARB2, VEGFB, RIN3, NAT10, CNBP, SMARCB1, HLA-DQB1, RNF113A, GORASP1, SPTBN5, CXCR4, OXTR, GHITM, AMACR, ABL1, IRF2BP2, PROK2, EXT1, ETFB, MLH1, GNAO1, PLD1, AP2S1, GGA1, TMBIM1, PLA2G3, ACBD5, CHRNA10, NCR1, KRT17, SEC23A, MYO1F, TAF6, NPM1, MEGF8, RAB11FIP3, ERBB2, TRIM31, UBE2B, PHKA2, POLA1, PEX1, KISS1, IFIH1, COX5A, TNR, DYNLRB1, BRMS1, GBE1, RAB3D, AQP6, TFRC, KCNQ3, ZC3H11D, ENPP2, VRK3, GATA2, NODAL, GTF2E1, TPI1, SIRT1, DMBX1, RPS14, FKBP14, FAP, GNAI3, POLR2K, PIGM, HAVCR2, CENPO, HBA2, GAD2, MLH3, PIGQ, ALAD, ACVR1B, MYBL2, VSIG4, NRAS, MAB21L1, MRPS28, AP1G1, CCNY, DYNC2H1, GTF2H5, CDC50A, VCAM1, PPIG, SEC24C, S100P, SIRT7, WDR45, PSMB10, BAMBI, WDR33, CLN5, TUBGCP6, MED12, CLCN5, NDUFB2, IBTK, ARRB2, CASP4, HSD17B8, ZDHHC17, FOXP1, MAPK10, SFRP1, SNRPB, DACH1, SYT8, PLP1, RBM3, RB1, CD2AP, THG1L, SAMHD1, HSD17B4, TMEM43, S100A14, STX1A, POLR1A, KDR, FOXF2, JPH3, B3GALNT2, ESPNL, TUBA8, CD79B, REEP3, CAPZB, FAM111A, TMEM108, NME1, DNAH8, DAPK3, GCDH, RARB, EXO1, IL2RG, NFKB2, NDUFS7, HSPB1, HRH1, BTD, GMNN, ERF, MYBPC3, BRCA2, CECR2, LTA, GCA, FEZ1, SERPINI1, RNASEL, C1QTNF1, CACNA2D4, WDR37, PRAM1, PDE7A, GALK1, RSAD1, NTN1, C8G, ERCC6, NONO, IL23A, ZFYVE27, MADD, GRIA3, CBS, AFF4, ALKBH8, SLAMF1, MTHFD1, LBR, HAP1, ENG, PCYT1B, PDPK1, GBP5, NR0B1, GLYCTK, ST3GAL5, CTR9, NLGN1, CNGA4, OTUB1, PKHD1, NTSR1, SF3B2, IFT80, ABCA1, CCL2, GALE, LETM1, RBM19, AKT2, SGCB, PPP5C, SDHB, LTBP3, DOCK11, PPP1R9B, RPS15A, RAPGEF4, INPP5D, CTTN, RAB11FIP4, SGCG, CHD6, CAND1, NEU1, DUT, CALR, NDUFAF1, STRN, GANAB, LIPC, DYNC1I2, ADIPOQ, SYT17, UNG, FGA, FGF2, SPRED2, TBPL1, ERGIC2, HYAL2, CYP51A1, MAP2K1, TLR9, HIPK2, ATP6V1A, NUBPL, LRG1, UROS, UTP14A, BBS2, GREM1, MYLK, SYNE1, CD3G, YTHDF3, RARG, TP53INP2, DNAJB2, FIBP, HLA-DQB2, ATR, STXBP2, PITX1, RAF1, HLA-A, PGM3, PPIA, TRIB2, CCR5, POR, TRIB3, AGTR2, IFNA16, NTF3, GNA14, PIK3R1, CXCL3, PIN1, CSNK1D, CCL7, SNRPD3, APOA2, CASC3, DNAJC19, ARHGAP4, TLX3, P2RY1, MTM1, PRKAG2, PSMD2, HLA-F, PDGFB, TSPAN13, CACNA1A, STXBP4, TCN2, MON1B, COL9A2, SGPL1, RAB3A, PLS1, COL2A1, ATAD1, HTRA1, PAM, ABCG1, DHODH, FMO4, RPL15, MAS1, PELI1, BRSK2, PPP2R5D, TSN, EIF4G2, TACSTD2, CCBE1, MITF, AHI1, NDUFB10, EGR1, PCBP4, SOX18, POP5, ESR1, CDKN2B, ARID1A, PINX1, PCSK5, TLR4, CD247, TNFAIP3, F12, CHMP2B, AGA, ZC3H14, RGN, IFNA10, ACADVL, CST4, HSPE1, NFASC, MELK, VAC14, MESP2, MAPK1, PRKCD, IL1RAP, AKTIP, GCKR, ANXA2, NR2E1, PUM1, PICK1, FSCN1, PRKDC, RPS24, ARID3A, COL6A2, FRZB, GPC3, RAB21, GRSF1, CCR7, SOX4, NDRG4, BCL6, PRSS12, ENPP3, PTPN3, TTC1, RUNX1, BAZ1B, CPAP, SLC39A10, GOT1, ERCC8, ITGB1, CLTA, NUB1, BNIP1, GLRA1, PTBP1, TTLL11, CSPP1, PPARG, ADORA1, KCNE3, EFTUD2, DNAJC5, RGS2, ARX, HINT1, ALG3, PHF6, BLOC1S3, DDIT4, CRH, NFKB1, FER, FOXB1, PPP1R15B, PHACTR1, NEFL, DLD, SLC2A1, RAB26, WNT2B, SLC9A4, OTUB2, SLC4A11, AP1S2, GSK3B, COCH, SERINC2, ALG9, ARSA, MYH7, TFEB, IL6ST, AGPAT2, WDR81, DNAJC15, MOCS2, DTX1, PRRT2, PTPRC, SETX, MYOC, MPL, YWHAB, PAFAH1B1, RPL19, TRIM54, ENTPD7, ELAVL3, PRNP, SDK2, GPS2, SPATA22, TSPAN6, ISL1, AZU1, PPP1CA, MKI67, KEAP1, RAB23, DSG1, ALOX5, PEX5L, B3GALT6, GOLPH3, CYP2D6, PXN, SLC6A11, ZFP36L1, PRDX5, SHH, DHX35, SLC37A4, TNPO3, BLM, DSP, ZNF365, EZH1, DVL3, COXFA4, SERPINB5, LIMS1, PIK3CB, RPS6KB1, HYOU1, NUP133, PRMT7, CFL2, SIRT6, CHD2, DYNC2LI1, OGG1, NKAP, POLR2I, ARRB1, MAF, GPR15, LDLR, TP53, PIK3C3, LEF1, LPL, NCOA1, CAPG, CD3D, HLA-B, ARG2, HUWE1, SF3B1, HAAO, PRKAR1B, HSPA1A, PEX5, GRIN2A, FURIN, PSD3, DSCAM, SLC30A9, AMPD3, ASAH2, GADD45A, TRAPPC6B, HDAC3, TBCE, KCNH4, IK, MDK, PIK3CA, CD36, TBX22, DEFB124, MAN2B1, PAXIP1, PRKCG, AKT1, NDUFS4, GBA2, FXYD7, AADACL2, GTF2E2, ACTB, KCNK9, COTL1, PRDM6, NDUFS5, SIRT2, MSH6, DR1, BICD1, PLCE1, ISG15, RP1L1, PSIP1, MAP1B, WDR1, MYL1, ACACA, DAXX, NHERF1, CKMT2
